Paper: PMC10086562
Gene lists read by software from the paper's tables and supplementary files (Rummagene). Names were converted to human gene symbols, whatever the organism studied; row order is not kept.

Column: Supplementary_Data5.xlsx-Sheet1-Unnamed_2
Caption: The potential target genes of miR-202-3p were also predicted by the intersection of miRanda (**Table SVI**)  Supporting Data
Genes (192): ADAMTS15, AGMO, ANXA8, B3GALNT1, BAG5, BDH1, BEX5, BGN, BNC2, BSND, BST1, BTN3A1, BTRC, BUB3, C1orf198, C2orf76, C7orf57, CABP4, CAPS2, CBLN1, CCDC121, CCDC134, CD40, CD44, CD99L2, CDC40, CDK19, CDRT15, CEP15, CIBAR1, CIMIP5, CITED4, CLDN6, CMC2, CNBP, COX10, CPSF2, CYB5D2, DDIT4L, DEDD, DIPK2A, DNAJA3, DOCK5, DPP10, DRC4, EHMT1, EID1, EIF4E, ELL2, ELMOD1, EMX1, ENOPH1, ESPN, FAM174B, FATE1, FCF1, FKBP7, FUT8, G6PC1, GABPB2, GALNT2, GGT6, GLRX, GLT1D1, GLYR1, GNAL, GNG13, GRM4, GVQW3, GYPE, HK2, HNMT, HOXA7, HOXB4, HSD17B4, HSP90AA1, ICA1L, IL5RA, ILF2, INTS15, ISX, KCNG1, KIAA0753, KLHDC1, LACTB2, LILRA1, LMO7, LRRC52, LRRTM2, LSAMP, LUC7L, MAD2L2, MAP3K7CL, MAST3, MBD2, MBP, MICALL1, MIGA2, MORN4, MPI, MRPL13, MRS2, MX1, MXRA7, MYEOV, MYO9A, MYSM1, NDST3, NOL10, OAS1, OPTN, OR14I1, OSGEP, PAPSS2, PDGFD, PGP, PKNOX1, PPARA, PPM1F, PPP1R12B, PRAMEF1, PRDM5, PRIMA1, PWWP2A, RAB2B, RAPGEF5, RMND5A, RNF14, RNF185, RORA, RPL23, RPL38, RPS6KA6, RPS6KC1, RUSF1, S100A14, SAR1A, SAXO1, SBK1, SERPINB13, SERPINB8, SFMBT2, SIAH1, SLC2A1, SLC48A1, SLC6A19, SLC6A7, SLFN5, SLX4IP, SMAP1, SMG6, SNX7, SPG7, SPHK1, STAP1, STXBP4, SULT1E1, SUPT3H, SYNC, TADA2B, TAT, TBC1D14, TBK1, TCAIM, TFCP2L1, TLR5, TMEM135, TMEM167A, TMEM37, TMEM59L, TPCN2, TPD52L2, TPGS2, TRA2B, TRIM65, TRNP1, TSLIG1, U2AF2, UCN2, URB1, VGF, VPS26A, WDR72, YPEL4, ZBTB11, ZBTB7C, ZCCHC4, ZNF410, ZNF444, ZNF555, ZNF644, ZPLD1

Column: Supplementary_Data6.xlsx-Table_S5-Table_SVII_FAM83A-AS1_associated_genes_referred_to_glycolysis
Caption: by the intersection of miRanda (Table SVI). Overlapping the FAM83A-AS1-associated genes referred to glycolysis (**Table SVII**)  Supporting Data
Genes (65): ACSS1, ACSS2, ADH1A, ADH1B, ADH1C, ADH4, ADH5, ADH6, ADH7, ADPGK, AKR1A1, ALDH1B1, ALDH2, ALDH3A1, ALDH3A2, ALDH3B1, ALDH3B2, ALDH7A1, ALDH9A1, ALDOA, ALDOB, ALDOC, BPGM, DLAT, DLD, ENO1, ENO2, ENO3, ENO4, FBP1, FBP2, G6PC2, G6PC3, GALM, GAPDH, GAPDHS, GCK, GPI, HK1, HK2, HK3, HKDC1, LDHA, LDHAL6A, LDHAL6B, LDHB, LDHC, MINPP1, PCK1, PCK2, PDHA1, PDHA2, PDHB, PFKL, PFKM, PFKP, PGAM1, PGAM4, PGK1, PGK2, PGM1, PGM2, PKLR, PKM, TPI1
